Source: Rummagene, which extracts columns of genes from supplementary tables. Genes are given as human symbols even where the study used another organism, and not in the table's order.

Genes (15): FTO NOTCH2 HNF1B KCNQ1 CDKAL1 ADAMTS9 TCF7L2 WFS1 KCNJ11 PPARG HHEX JAZF1 IGF2BP2 THADA SLC30A8
Column: zdc1107.nxml--Gene_region
Caption: by which currently identified genes may affect type 2 diabetes risk are listed in **Table 1**  Type 2 diabetes–associated genesTCF7L2PPARGKCNJ11WFS1HNF1BSLC30A8HHEXCDKAL1IGF2BP2CDKN2A/BFTOJAZF1CDC123-CAMK1DTSPAN8-LGR5THADAADAMTS9NOTCH2KCNQ1

Paper: PMC2681026
